Paper: PMC13710146 (part 4 of 4)
Gene lists read by software from the paper's tables and supplementary files (Rummagene). Names were converted to human gene symbols, whatever the organism studied; row order is not kept.

Column: mmc16.xlsx-Sheet1-TF
Genes (767): NR5A2, SMARCA5, HMGB2, IRF7, NKX6-2, PPARA, SMARCA1, SP4, RB1, ID1, NFE2L1, TRERF1, SIX3, THRA, ZBTB16, SALL4, PGR, IRF4, LMX1A, KLF4, TTF1, FOXO6, SOX7, SMAD7, TBX20, TFAP2D, DLX1, POU4F1, NKX3-2, SOX5, PROP1, HEY2, RELA, KAT7, CXXC1, NR1H2, BTG2, HOXC6, CTBP1, SOX10, MECOM, TFDP3, CEBPZ, RARG, NFYB, ZKSCAN7, SOX9, HOXB3, PHF5A, KLF3, NR1I2, NFKB1, TET1, HES5, FOSB, NANOG, DEAF1, MXI1, SALL1, LEF1, MTA1, TBP, NOTO, LMO2, PAX2, MNX1, ARID4B, ATF2, SMARCC1, SREBF2, NEUROG2, ZNF76, CREBZF, TFDP2, KLF7, TOX3, NFATC4, PITX3, NR3C1, HOPX, CEBPE, NFE2, NFE2L3, CUX1, FOXP2, AR, ZNF436, IKZF2, THAP11, MAFA, NCOA6, MIXL1, E2F2, ZBTB32, YAP1, SP3, NR1D1, MYBL2, HOXA11, NR1I3, IRF8, TBPL1, CREB3, GATA1, MEIS1, GATA3, HES1, TBX21, HDAC7, GATA4, ZBTB38, ZNF148, EGR1, ATF3, CTCFL, ZFP64, TBX5, ATF5, EBF1, ZMYND8, JUN, GBX2, PHOX2A, MAFK, ESR2, ARID3A, ATF4, SALL2, DLX5, HEY1, ETS2, MYOD1, SMARCB1, GABPA, NPAS4, SRSF2, CTBP2, ENO1, ATOH7, TLX2, ETV4, PHF20, TEF, NAB2, POU5F1, HHEX, FOXJ1, PAX3, RFX1, NONO, TCF21, APEX1, INSM1, OTX2, EHF, SMAD9, NKRF, HNF4A, HDAC4, KMT2A, HIVEP1, FIGLA, POU3F1, ID2, DLX4, KLF11, GLI1, SSRP1, TBX6, SFPQ, GATA5, GFI1B, DNMT3B, DACH1, RARA, HOXA9, HTATIP2, FOXN4, PKNOX1, MEF2B, HIF1A, FEZF1, HCFC1, PIN1, FOXQ1, CREM, ETV2, FOXA1, NR6A1, NEUROD6, ELK4, RFXAP, AHRR, TFAP4, FOXG1, ELF3, NHLH1, ZNF91, NRF1, ZHX2, LMO4, SKIL, RLF, BMAL1, BCLAF1, NR2E1, TBXT, ZFX, RORA, SALL3, SOX3, RREB1, NR2F2, TP73, ESRRG, REST, FOXC1, VSX1, PAX6, LHX1, CREB5, SP7, E2F5, RXRG, NOTCH1, FOXI1, IRF1, ZNF395, FOXA2, PAX7, DMRT1, MAX, CREB1, ZBTB7A, MYOCD, IKZF1, KAT6A, DNMT3A, HOXB7, PPARGC1B, SIRT1, SOX4, NFKBIB, HOXD1, HAND2, SPIC, JUND, IRF5, BHLHA15, MTA3, EBF3, NKX3-1, GLIS3, ELK1, MESP2, SRF, HOXA2, RARB, HOXA10, YBX3, NCOR2, KDM5C, TBX1, HES6, SNAI2, FOXD3, FOXF1, DMAP1, ZBED1, ZNF423, ARID4A, RFX5, CEBPD, KMT2B, IRF6, ZNF263, TFAM, KLF8, ZNF160, STAT3, MAF, HOXB9, MYF5, JDP2, GFI1, TSHZ3, SIX1, HLF, LRRFIP1, HOXD4, ZBTB17, KLF6, HSF2, E2F3, MYCN, EGR3, PBRM1, NFATC2, REL, NKX2-1, TFCP2, NFIL3, NFIA, KDM5D, TCF7L1, NPM1, LHX2, ZNF335, SMARCA4, GCM1, NKX2-5, PRDM1, XBP1, TLX3, KLF13, SOX11, PITX1, E2F7, ELF4, ID4, FOXN1, CTCF, NR2C2, ATF1, TFE3, POU4F2, MNT, NFYA, NSD2, VDR, MAZ, BCOR, BCL3, ESRRA, ELK3, ABL1, TCF12, HNF1A, MTA2, GRHL3, NR3C2, NRL, SETBP1, SATB2, E2F1, PAX1, PAX5, KDM2A, ASXL1, KLF12, FOSL2, SIN3A, TP63, MEOX2, BCL11A, GLI2, CDX1, TAL1, PAWR, VENTX, ZBTB4, POU2F2, EPAS1, KLF10, SMAD4, NR4A2, ETV3, DDIT3, JUNB, ZGLP1, NFAT5, LHX4, NFX1, NR1H4, RBPJ, CLOCK, HIF3A, IRF9, PURA, POU4F3, MBD2, BHLHE40, MYOG, CEBPG, PRRX1, E2F4, PROX1, NR0B2, ETV7, ID3, SMAD1, FOXH1, KCNIP3, PHOX2B, NR5A1, PLAG1, NEUROD1, PATZ1, IRF3, NR2F1, BACH2, STAT2, IKZF4, GATA2, FOXO1, NCOA3, RFX3, MTF2, TFAP2C, TCF3, RORC, HOXA5, MLX, BARX1, MLXIPL, FOXP3, CIITA, USF1, PAX9, ETV1, ZFP42, NFATC1, RXRA, HOXB6, GATA6, SON, MSC, ZNF382, RFX2, TCF15, VHL, PDX1, ATOH1, DOT1L, THRB, SPDEF, LITAF, NR0B1, NPAS2, TCF7, ZNF219, FOXE1, OVOL1, NFE2L2, TWIST1, HEYL, TBX10, BCL11B, ZNF217, HDAC5, TGFB1I1, ZFPM1, ZNF331, SNAI1, NKX6-3, KLF5, PPARD, POU1F1, TEAD1, FOXD1, ZFPM2, NR4A1, ZNF410, TEAD4, FHL2, AIRE, CDX2, HSF1, SREBF1, BRCA1, HOXA1, ATF7, EGR2, STAT5B, MBD1, HDAC1, SMAD6, MEF2D, LHX3, HIVEP2, HIVEP3, HR, PPARGC1A, PA2G4, MED1, ING4, AHR, BRD4, GRHL2, HDGF, FOXA3, NACC1, ELF1, ZBTB7B, NHLH2, TBX2, HOXC8, CEBPB, DNMT1, SATB1, E4F1, KAT2B, MYT1, TBX15, POU2F1, EN1, PML, POU3F2, KLF9, PTF1A, HMGA1, OLIG1, HMGA2, ATF6, IKZF3, DLX3, ETV5, GTF2IRD1, SPIB, SMAD5, RCOR2, TCF7L2, KLF2, ZIC1, CEBPA, PLAGL1, TLX1, NR2F6, PLAGL2, ISL1, MLXIP, PARK7, RUNX2, TBX3, PRDM16, STAT5A, SPI1, ARX, MYBL1, DBP, CHD4, WT1, RUNX3, TFEB, KDM5A, HOXD8, HINFP, ZBTB18, MAML1, HNF4G, POU3F4, ZNF202, PIAS1, HLX, MEF2A, ZGPAT, HIC1, PITX2, GLI3, ZEB1, FGF2, SIX4, FOS, ARID1A, NR4A3, MYF6, ZNF24, ZNF384, POU2F3, MAFG, SP2, FOXO3, HESX1, PAX8, USF2, AIP, YY1, TBPL2, BATF, NCOA2, ZNF143, HIPK2, HNF1B, NEUROG3, DLX2, ETV6, YBX1, TRPS1, NEUROG1, MSX2, ZNF350, PRDM2, TSC22D1, PBX1, TFAP2B, SMAD2, PPARG, KDM5B, NR1H3, SCX, IRF2, BCL6, EGR4, MEOX1, NFATC3, SHOX2, TBR1, KLF15, SRY, CRX, SOX6, ZXDC, RORB, EWSR1, NCOA1, GSC, ZNF354C, BACH1, NRG1, TFDP1, BHLHE41, RXRB, PEG3, ESR1, DAXX, OLIG2, ERF, SOX2, WWTR1, KLF1, PAX4, FOXL2, LYL1, HBP1, EZH2, BARX2, MEIS2, VEZF1, HOXC13, PREB, SP6, EOMES, HOXD3, NUPR1, RELB, NFYC, ARID5B, SMAD3, SOX17, HDAC9, MTF1, AEBP1, FOXF2, ASCL2, HOXB2, ZEB2, ZIC2, SOX18, STAT1, POU2AF1, GTF2I, FOXC2, ARID3B, ELF2, CREB3L3, NCOR1, MYRF, NKX6-1, ARNT, FOXO4, TCF20, FEV, CREB3L1, MECP2, FOXP1, TBX18, PBX2, TADA2A, BMAL2, RUNX1, NKX2-2, MXD1, TFAP2A, RFXANK, MITF, TCF4, ZNF236, LHX8, TP53, STAT4, HAND1, ARID1B, GTF3A, MEF2C, HOXB4, TRIM28, NFIX, ASCL1, PRDM4, HOXD13, ZNF699, ZNF362, MKX, HSF4, IRX4, UBTF, NR2E3, TAF1, NR2C1, IRF2BPL, TWIST2, MZF1, MAFB, SIM2, ETS1, FOSL1, FLI1, ERG, NEUROD2, HOXA4, KAT5, NR1D2, CREBBP, ZFHX3, TGIF1, HOXB5, FEZF2, EP300, UTF1, KAT6B, NFIB, TEAD2, FOXM1, NFIC, TOX, KLF17, HOXA13, SP1, HOXA7, IRX1, NFKBIZ, DMTF1, ELF5, CTNNB1, NFKB2, MYC, EMX2, STAT6, JARID2, MSX1, HOXD10, ESRRB, VSX2, ZBTB14, SUPT20H, ZBTB33, SF1, HDAC3, ONECUT1, ZNF300, E2F6, MYB, ZNF804A, HOXB13, LMX1B, HOXB1, STOX1
